Gene lists read by software from the paper's tables and supplementary files (Rummagene). Names were converted to human gene symbols, whatever the organism studied; row order is not kept.

Genes (7): AREL1, GRK4, LIN54, MAP4K3, RARS1, TFPI2, TTI1
Column: Table1.XLSX-Table_S6-Unnamed_4
Caption: Click here for additional data file

Genes (5): AREL1, LIN54, MAP4K3, TFPI2, TTI1
Column: Table1.XLSX-Table_S6-Unnamed_19
Caption: Click here for additional data file

Paper: PMC9393217
